Paper: PMC5749246
Gene lists read by software from the paper's tables and supplementary files (Rummagene). Names were converted to human gene symbols, whatever the organism studied; row order is not kept.

Column: v1.xml-Table_2-Gene
Genes (24): ABCD1 AVPR2 BCAT2 CEBPE CORO1A DNAAF3 DOCK6 ERF FERMT3 FGD1 GDI1 ITPKC MYH14 NTF4 ODAD1 PACS1 RETN RPGRIP1 SLC6A8 SLC7A7 STXBP2 SYN1 SYP TRPM4
